Paper: PMC5935702
Gene lists read by software from the paper's tables and supplementary files (Rummagene). Names were converted to human gene symbols, whatever the organism studied; row order is not kept.

Column: 41598_2018_25282_MOESM2_ESM.xlsx-Table_S5_1h_IL-12_DEGs-Gene
Caption: Supplementary Dataset 1
Genes (43): AHR ATP1B1 BHLHE40 CCR1 CD274 CD40LG CDK5R1 CISH CYTIP DUSP5 FASLG FRMD4B GADD45B GADD45G HRH2 HS3ST3A1 HS3ST3B1 IFNG IL18RAP IRF4 JUN LAT LIF MAP3K8 MYC NFKBIZ OSM OTUD1 PDE4B PIM1 PRDM1 PTGER4 RORC SCN3A SGK1 SOCS1 SOCS3 SOWAHD TBX21 TLR1 XBP1 ZCCHC18 ZFP36L2

Column: 41598_2018_25282_MOESM2_ESM.xlsx-Table_S5_1h_IL-12_DEGs-IL-12-regulated_gene_name_from_literature; 41598_2018_25282_MOESM2_ESM.xlsx-Table_S6_4h_IL-12_DEGs-IL-12-regulated_gene_name_from_literature
Caption: Supplementary Dataset 1
Genes (22): CD247 CD28 CD3D CD3E CD4 CREBBP HLA-DRA HLA-DRB1 IL13 IL18R1 IL18RAP IL2RA IRF1 JUN MAPK8 MAPK9 PIAS2 PRF1 STAT3 STAT4 TBX21 TGFB1

Column: 41598_2018_25282_MOESM2_ESM.xlsx-Table_S6_4h_IL-12_DEGs-Gene
Caption: Supplementary Dataset 1
Genes (204): ABCA1 ABTB2 ACVR1C ADAM19 ADGRG3 AMZ1 ANXA3 APOD ARID3B ASB2 ATP2B4 ATP8B4 B3GNT7 BATF2 BMP2K BYSL C11orf21 CABLES1 CACNA1I CCL25 CCNG2 CCR1 CD101 CD248 CD300A CD55 CDC50B CDK6 CEBPD CEP68 CFH CHML CHST7 CLMB CSF2 CTDSPL CYP4F22 CYTIP DBP DDX21 DLG4 DNAJB9 DNAJC5B EBF1 ECE2 EGFL6 EPB41L5 EPHA1 EPS8 FAM184A FASLG FBXL8 FOXP4 FRMD4B FURIN FUT7 GADD45B GADD45G GKAP1 GLDC GNAO1 GNE GNG10 GNG4 GOLGA8N GPR18 GPR27 GPR34 GREM2 GZMB H3C10 HAVCR2 HIF1A HK2 HS3ST3A1 HSPA13 ICOS IER5L IFIT1 IFNG IL12RB2 IL18R1 IL18RAP IL23A IL2RA IL5 IL9R ITGA2 ITGA3 ITGA6 JAK2 JUN KCTD6 KCTD9 KIAA0825 KLF5 KLRF1 L3MBTL3 LAT LBH LDLRAP1 LIF LIME1 LRP8 LRRN3 LY9 LZTS1 MAP3K5 MAP3K8 MAT2A MBLAC1 METRNL MTUS1 MYO1B NARF NLRP3 NOP16 NR3C2 NR4A2 NTNG2 NUAK2 NUDT6 NUGGC OASL OLFM2 OPN3 OSCAR OSM OTUB2 P2RX5 P4HA2 PCSK5 PDCD1 PDCD2L PDE7B PEX11A PIK3AP1 PIM1 PLA2G4C PLCD4 PLD6 PPIF PRG4 PROCR PSRC1 PTCH1 PTGDR2 PTPN1 PTPN3 PTRH2 PWWP2B RAB27B RCL1 RGS14 RGS2 RNF144A RNFT2 RPS6KA5 S1PR5 SAMD4A SBK1 SBNO2 SCGB3A1 SDK1 SEMA4C SETBP1 SH3TC1 SHF SIPA1L2 SLC25A44 SLC26A11 SLC27A2 SLC7A8 SNAI3 SNCA SNX33 SOAT2 SOCS1 SOCS3 SOWAHD SPTY2D1 SRGAP3 STING1 TBX21 TLR1 TOX TRMT61A TSC22D3 TSPAN2 TTC24 TTYH2 UBASH3B UBE3D URB2 USP31 VIPR1 WDR43 XBP1 YPEL2 ZBP1 ZNF683 ZNF821 ZNF90 ZNRF1

Column: 41598_2018_25282_MOESM2_ESM.xlsx-Table_S12_rs12720356_skin_eQTLs-Gene
Caption: Supplementary Dataset 1
Genes (744): ABCA5 ABCB1 ABCB6 ABCC3 ABCG2 ABHD10 ABHD16A ABHD3 ABI3BP ABLIM2 ACACA ACE2 ACKR5 ACSF2 ACTL6A ACYP2 ADAM20 ADGRG6 ADORA2A ADORA3 ADPRM ADSS2 AGBL2 AGBL4 AGPAT2 AK1 AKAP10 AKTIP ALB ALDH2 ALDH4A1 ALG6 ALX4 ANAPC16 ANAPC4 ANKRD49 AOAH APLF AQP9 ARF4 ARFIP1 ARHGEF16 ARHGEF5 ARL17B ARMC9 ARNT2 ASCC3 ASGR1 ASPA ASPN ATAD2 ATF5 ATF7IP2 ATG10 ATM ATP10D ATP1A4 ATP6V0D2 ATP8B3 ATR AVPI1 B4GALT7 BEST3 BET1L BHLHE41 BPHL BTN3A2 BTNL3 BTRC C11orf24 C12orf57 C1QL4 C1QTNF2 C1orf226 C5 C6orf62 C9orf153 CA8 CACNA1D CACNA1S CACNA2D2 CACNB2 CACNB3 CALHM6 CALN1 CAPN14 CASQ1 CBLN2 CC2D2B CCDC117 CCDC28A CCDC90B CCDC91 CCNB3 CCNE2 CD248 CD99 CDC16 CDC42EP2 CDC6 CEACAM21 CEACAM3 CENPK CEP128 CEP152 CEP20 CERCAM CERS6 CERT1 CFAP45 CFD CHAF1B CHCHD1 CHCHD3 CHD1L CHODL CHRAC1 CHRNA4 CHRND CHST12 CHUK CIP2A CKAP4 CLCA4 CLCC1 CLDN6 CLEC17A CLSPN CLYBL CNDP1 CNGB3 CNIH3 COL3A1 COL4A5 COL4A6 COL6A2 COLEC10 COLEC11 COPG2 COPZ2 CPM CPO CPS1 CPT1C CRACD CREB3L1 CRIPTO CRYL1 CRYZ CSRP2 CUL9 CYP2C19 CYP4B1 CYSLTR2 CYTH2 DBN1 DBNDD2 DCAF1 DCP2 DDAH1 DDIT4 DEPDC5 DGKB DGKI DHTKD1 DHX32 DHX9 DIAPH3 DLG1 DMRT2 DNAH8 DNAJC13 DONSON DPEP2 DPH6 DPM3 DPYS DRD4 DSG3 DTL DUT DYDC2 DYNC2H1 DZIP3 EDA EEF2 EFEMP2 EIF3J EIF4A2 EIPR1 ELOVL6 EMC2 EML2 ENOPH1 EPHB2 EPOR ERCC6L ERMP1 ETFA EXOC3L1 EXOC6 FAIM2 FAM168B FAM43B FANCA FANCC FANCD2 FANCL FAS FASTKD3 FBXL8 FBXO5 FCF1 FCRL6 FERD3L FGD4 FGR FKBP10 FKBP5 FKBP9 FLT1 FLT4 FMN2 FNDC5 FOXL1 FRMD5 FRMD7 FUT6 GABRA4 GALK2 GASK1A GATC GCSAM GLCE GLIPR1L1 GLP2R GLRX2 GLUD1 GMNN GNAZ GNPAT GOLM1 GPBP1 GPHN GPHRB GPR143 GPR155 GPR39 GPR83 GPR85 GRAMD2A GRIN1 GSKIP GSTA3 GSTA4 GXYLT2 H1-4 H2AC6 H2AC8 H2BC11 H2BC5 H2BC9 H3C1 HACD2 HAMP HAS2 HENMT1 HERC5 HESX1 HEY1 HHAT HIGD1B HLA-B HLA-DOB HLA-E HMGN4 HMSD HNRNPLL HOGA1 HOOK1 HOPX HRH2 HS6ST2 HSBP1 HSDL2 HSH2D HSPB7 HSPBAP1 HTATIP2 HTR6 ICAM1 IDO2 IFRD2 IFT81 IGFBP6 IMPA1 IMPG2 INHBC INTU IP6K2 IPO8 ITGB6 ITPR2 JMJD1C JTB KANSL1 KATNBL1 KCNA1 KCNJ13 KCNJ5 KCNMB2 KCTD1 KDM1B KIAA0319 KIN KLF15 KLHL41 KNTC1 KPTN KRT33A KRTAP3-2 KRTAP4-11 KRTAP4-12 KRTAP4-2 KRTAP4-3 KRTAP4-5 KRTAP4-6 KRTAP4-7 KRTAP9-2 KRTAP9-8 KRTAP9-9 LACC1 LACTB2 LAMA3 LAMB1 LASP1 LCA5L LDHC LEFTY1 LGALS1 LGALS9B LGALS9C LHX2 LIN9 LIPK LIPT1 LOXL1 LPO LRP1 LRRC45 LRRC61 LRRC69 LRRIQ1 LRSAM1 LY96 LYN LYPD1 LYPD6B LYRM9 MAN2A1 MAP10 MAP1LC3C MAP2K2 MASTL MBOAT2 MCM3 MCM7 MCM8 MCPH1 MDFI MED27 MEDAG MEMO1 MERTK METTL24 METTL25 METTL25B MGMT MIA2 MICU2 MINDY3 MIS12 MKKS MLYCD MMS19 MOCS2 MPG MPP1 MRC2 MROH2A MROH6 MRPL1 MRPS28 MSMP MTHFD1 MTOR MTUS1 MUC16 MUL1 MYCBP MYH13 MYH3 MYH7B MYO9A MYOT N4BP2L2 NAGPA NCAM1 NCR3 NDUFA11 NDUFB7 NEBL NEK1 NFXL1 NICOL1 NKAPD1 NLK NME7 NME9 NMI NNAT NOS1AP NPEPPS NPFFR2 NPIPB7 NPL NPM2 NR6A1 NRDE2 NSUN6 NUCB1 NUDT15 NUTM1 OCM ODAD1 ODR4 OFD1 OLFM1 OOEP OR5P3 OTUD6B OXCT1 OXT PAIP2B PAK1 PALB2 PAPOLA PAQR5 PARG PARP10 PARP12 PARPBP PARVG PATJ PAX7 PAX9 PCDHB11 PCLAF PCMTD1 PCMTD2 PCOLCE PCSK1 PDE6C PDE6D PDZD7 PGAP1 PHF11 PIANP PIBF1 PIGG PIGT PIM1 PKN3 PLA2G2C PLA2G7 PLD3 PLEKHN1 PLXNC1 PMCH PMEL PMM2 POLA1 POLD1 POLE2 POLQ POU3F2 PPEF1 PPM1J PPP1R14C PPP1R7 PPP2R2A PPP4R2 PRIM1 PRIMPOL PRKDC PRORP PRPF40B PRPSAP2 PRRX2 PSIP1 PTPN20 PTPN5 PTS PWWP2A QPCTL QTGAL R3HCC1 RAB25 RAB40A RAB43 RABL6 RAD18 RAD21 RAD51AP2 RAD54L RADX RAP1A RARA RASEF RASGEF1A RBBP8 RBCK1 RBL1 RCBTB2 RECQL RETREG1 RFC4 RFLNB RFPL1 RGL3 RGS4 RHBDD2 RIOX1 RLBP1 RNF213 RNF4 RNF8 RNFT1 RNGTT RORB RPL35 RPS6KA6 RRP1B RSPH1 RTN1 RTN4 RTP1 RTTN RUNDC3B RWDD3 S100A6 S100Z SAV1 SAXO5 SBSN SCCPDH SCLT1 SCN2B SCN4B SDF4 SERPINB1 SFT2D1 SFXN2 SGPL1 SGSM1 SGTA SHANK1 SHC3 SHISA2 SIGLEC12 SIM1 SIMC1 SIX1 SKAP2 SKIC2 SKIDA1 SLC12A9 SLC13A3 SLC1A3 SLC23A3 SLC24A5 SLC25A39 SLC25A6 SLC27A5 SLC34A3 SLC38A6 SLC44A2 SLC45A3 SLC4A11 SLC50A1 SLC5A2 SLC68A1 SLC6A20 SLC7A13 SLC9B1 SLF1 SLFN13 SLIT1 SNAP23 SNRNP27 SNRPD3 SNX1 SNX14 SOX11 SOX6 SPA17 SPATA32 SPATS2 SPC24 SPDYE1 SPG11 SPIDR SPIN1 SPINK1 SQSTM1 SSTR3 SSUH2 SSX2IP ST13 STAR STAT6 STMN4 STRBP STXBP2 SUCLA2 SUGT1 SULT1C4 SULT1E1 SUZ12 SVOPL SYCP2 SYNE2 SYTL1 TAFA5 TANK TARBP1 TAS2R3 TASOR TBC1D10B TBC1D22B TBC1D31 TBCK TCAP TDRD7 TDRD9 TENM4 TEP1 TERT TEX10 TEX30 TGM5 THADA THBS4 THOC2 TIAM2 TIMELESS TLR2 TM6SF1 TM7SF3 TMED6 TMEM117 TMEM14A TMEM181 TMEM232 TMEM236 TMEM255A TMEM260 TMEM87B TMEM92 TMX3 TNFAIP2 TNRC6C TONSL TOR1B TPD52 TPP2 TRAPPC12 TRAPPC13 TRIM31 TRIP10 TRIP13 TRIP4 TRPM1 TRPM2 TRPM4 TRPM7 TSGA10 TSKS TSKU TSPAN10 TSPAN32 TUBA8 TUBAL3 TUBGCP4 TXNDC16 TYW5 UBQLN4 UFC1 UGT2B17 UNC45B UQCC5 USO1 USP17L2 USP28 USP34 VARS2 VASH2 VPS13A VPS13B VPS4A VPS54 VPS8 VXN WBP4 WDR41 WDR62 WDSUB1 WNK3 WNT1 WSCD2 XKR6 XRCC2 ZBTB1 ZBTB35 ZCWPW1 ZDHHC22 ZIC4 ZMYND15 ZMYND8 ZNF169 ZNF180 ZNF25 ZNF257 ZNF274 ZNF280D ZNF431 ZNF469 ZNF675 ZNF677 ZNF761 ZNF808 ZNF836 ZRANB3 ZW10
